Paper: PMC12356973
Gene lists read by software from the paper's tables and supplementary files (Rummagene). Names were converted to human gene symbols, whatever the organism studied; row order is not kept.

Column: 41467_2025_62832_MOESM3_ESM.xlsx-Proteins-Gene_Symbol
Genes (940): ABCE1, ABCF1, ABCF2, ACAA1, ACACA, ACACB, ACBD5, ACLY, ACTB, ACTR1A, ADAR, AFG2A, AGO2, AHCY, AHSA1, AIMP1, AIMP2, AKAP8, AKAP8L, ALB, ALYREF, AMOT, ANKHD1, ANKRD17, ANKRD28, ANP32B, ANXA1, AP1B1, AP2A1, AP3D1, APBB1, APOA1, ARAF, ARCN1, ARF3, ARF4, ARG1, ARL1, ASCC3, ASNS, ATG2B, ATP1A2, ATP2A2, ATP5F1B, ATXN2, ATXN2L, BAG2, BAG4, BAG6, BANF1, BCAS2, BCLAF1, BLMH, BMS1, BOP1, BRIX1, BYSL, C11orf98, C1QBP, C1orf35, C8orf33, CAD, CALM3, CALML5, CALU, CANX, CAPRIN1, CAPZA1, CAPZA2, CAPZB, CAT, CBLL1, CBS, CBX3, CCAR1, CCAR2, CCDC124, CCDC137, CCDC59, CCT2, CCT3, CCT4, CCT5, CCT6A, CCT6B, CCT7, CCT8, CDC123, CDC5L, CDC73, CDIPT, CDK1, CDK4, CDKN2A, CDSN, CEBPZ, CEP43, CFL1, CHERP, CHLSN, CHP1, CHTF18, CHTOP, CIRBP, CKAP5, CKB, CLINT1, CLNS1A, CLTA, CLTC, CLUH, CNIH4, CNOT1, CNOT3, COPA, COPB1, COPB2, COPE, COPG2, CP, CPSF1, CPSF3, CPSF6, CRKL, CRTC2, CSDE1, CSE1L, CSNK1A1, CSNK2A1, CSTA, CSTB, CTPS1, CTTN, CUL2, CWC15, DARS1, DBN1, DBR1, DCAF1, DCAF5, DCAF6, DCAF7, DCD, DCP1A, DCTN2, DDA1, DDB1, DDX1, DDX10, DDX17, DDX18, DDX20, DDX21, DDX23, DDX27, DDX39B, DDX3X, DDX5, DDX54, DDX6, DEK, DHX15, DHX36, DHX37, DHX57, DHX9, DICER1, DKC1, DNAJA1, DNAJA2, DNAJA4, DNAJB1, DNAJB11, DNAJB2, DNAJB6, DNAJC10, DNAJC13, DNAJC16, DNAJC7, DNTTIP2, DPM1, DRAP1, DRG1, DSC1, DSG1, DSP, DYNC1H1, DYNC1I2, DYNLL2, EBNA1BP2, EDC4, EEF1A1, EEF1B2, EEF1D, EEF1E1, EEF1G, EEF2, EFTUD2, EIF2S1, EIF2S2, EIF2S3, EIF3B, EIF3CL, EIF3D, EIF3F, EIF3G, EIF3I, EIF3L, EIF3M, EIF4A1, EIF4A3, EIF4B, EIF4G1, EIF4G2, EIF4H, EIF5A, EIF5B, EIF6, ELAVL1, ELOB, ELOC, ELP1, EMD, EMG1, ENO1, ENTR1, EPRS1, ERCC2, ERH, ERLIN1, ERLIN2, EWSR1, EXOSC2, EXOSC3, EXOSC4, EXOSC5, EXOSC6, EXOSC9, FABP5, FAM120A, FARSA, FASN, FAU, FBL, FBN2, FBXO3, FGF20, FIP1L1, FLG, FLG2, FLNA, FMR1, FTSJ3, FUBP3, FUS, FXR1, FXR2, G3BP1, G3BP2, GANAB, GAPDH, GAR1, GARS1, GART, GBF1, GCN1, GEMIN2, GEMIN4, GEMIN5, GEMIN7, GIGYF2, GNL3, GPATCH4, GPN1, GPN3, GPRASP2, GRPEL1, GRWD1, GTF2I, GTF3C5, GTPBP1, GTPBP4, H1-10, H1-2, H1-4, H2AC1, H2AC20, H2AZ2, H2BC18, HACD3, HAGH, HAX1, HCFC1, HDLBP, HEATR1, HGH1, HK1, HMGA1, HNRNPA0, HNRNPA1, HNRNPA2B1, HNRNPA3, HNRNPAB, HNRNPC, HNRNPD, HNRNPDL, HNRNPF, HNRNPH1, HNRNPH2, HNRNPH3, HNRNPK, HNRNPL, HNRNPM, HNRNPR, HNRNPU, HNRNPUL1, HNRNPUL2, HPR, HRNR, HSCB, HSD17B11, HSP90AA1, HSP90AB1, HSPA1B, HSPA2, HSPA4, HSPA4L, HSPA5, HSPA8, HSPA9, HSPBP1, HSPD1, HSPH1, HUWE1, IARS1, IGBP1, IGF2BP1, IGF2BP2, IGF2BP3, ILF2, ILF3, IMPDH2, INPP5K, IPO11, IPO4, IPO5, IPO7, IPO8, IPO9, IQGAP3, IQSEC1, IRAK1, IRS4, ISCU, ISY1, ISYNA1, JCHAIN, JUP, KARS1, KCMF1, KCTD17, KCTD2, KCTD5, KDELR1, KDM5C, KHDRBS1, KHSRP, KIF11, KIF1C, KIF2A, KIF5A, KPNA1, KPNA2, KPNA3, KPNA6, KPNB1, KRI1, KRT1, KRT10, KRT14, KRT16, KRT17, KRT2, KRT25, KRT3, KRT31, KRT34, KRT36, KRT4, KRT5, KRT6A, KRT6B, KRT71, KRT77, KRT78, KRT84, KRT9, LARP1, LARP4, LARP4B, LARS1, LAS1L, LIMA1, LIN28B, LMNA, LMNB1, LMNB2, LRRC47, LSM12, LSM14A, LSM2, LSM3, LSM4, LTV1, LUC7L2, LUC7L3, LYAR, LYZ, MAD2L1, MAGED1, MAGED2, MAGOHB, MAP1B, MAP4, MAPK1, MAPKAP1, MARS1, MAT2A, MATR3, MCCC2, MCM3, MCM5, MCM7, MCRIP1, MDC1, MDN1, MEX3D, MGAT2, MMS19, MOV10, MPHOSPH10, MSH2, MSI1, MSI2, MTHFD1, MTREX, MYBBP1A, MYCBP, MYH9, MYL12B, MYL6, NACA, NAP1L1, NAP1L4, NAT10, NCAPG2, NCBP1, NCBP2, NDE1, NEFM, NIFK, NIP7, NKRF, NME1, NOB1, NOC2L, NOC4L, NOL11, NOL6, NOLC1, NOM1, NONO, NOP14, NOP2, NOP56, NOP58, NPEPPS, NPM1, NPM3, NTPCR, NUBP2, NUCLEOLIN, NUDC, NUDT21, NUFIP2, NUP107, NUP133, NUP155, NUP160, NUP205, NUP85, NUP93, OBI1, OBSCN, OTUD4, P4HB, PABPC1, PABPC4, PABPN1, PAICS, PAIP1, PAIP2, PARP1, PASK, PBDC1, PCBP1, PCBP2, PCCB, PCMT1, PCMTD2, PCNA, PDCD11, PDIA6, PELP1, PES1, PEX5, PFAS, PFKL, PFKM, PFKP, PGRMC1, PHAX, PHGDH, PHKA2, PHKB, PIP, PJA2, PLRG1, PLS3, PML, PNMA2, POLD1, POLD2, POLDIP3, POLE, POLE3, POLR1B, POLR1C, POLR1G, POLR2B, POLR2E, POLR2H, POTEE, PPAN, PPAT, PPIA, PPM1B, PPM1G, PPP1CC, PPP2CB, PPP2R1A, PPP2R2A, PPP6C, PPP6R1, PPP6R2, PPP6R3, PRDX1, PRDX2, PRDX4, PRDX6, PRKAR1A, PRKDC, PRKRA, PRMT1, PRMT5, PRPF19, PRPF3, PRPF31, PRPF4, PRPF40A, PRPF6, PRPF8, PRPS1, PRPSAP1, PRPSAP2, PRRC2A, PRRC2C, PRSS1, PRSS3, PSMA1, PSMA2, PSMA3, PSMA4, PSMA5, PSMA6, PSMA7, PSMB1, PSMB2, PSMB4, PSMB5, PSMB6, PSMC1, PSMC2, PSMC3, PSMC4, PSMC5, PSMC6, PSMD1, PSMD11, PSMD12, PSMD13, PSMD14, PSMD2, PSMD3, PSMD4, PSMD6, PSMD7, PSMD8, PSME3, PTBP1, PUF60, PUM2, PURA, PWP2, PYM1, QARS1, QPCTL, RAB18, RACK1, RAD51, RALY, RANGAP1, RARS1, RBBP4, RBBP7, RBFOX2, RBM10, RBM12B, RBM14, RBM17, RBM25, RBM28, RBM33, RBM39, RBM4, RBM42, RBM4B, RBM5, RBM8A, RBMS1, RBMX, RBX1, RCC1, RCL1, RCN1, RCN2, RER1, RFC4, RIOK1, RNF10, RNF126, RNH1, RO60, RPA1, RPA2, RPA3, RPF2, RPL10, RPL10A, RPL11, RPL12, RPL13, RPL13A, RPL14, RPL15, RPL17, RPL18, RPL18A, RPL19, RPL21, RPL22, RPL22L1, RPL23, RPL23A, RPL24, RPL26, RPL26L1, RPL27, RPL27A, RPL28, RPL29, RPL3, RPL30, RPL31, RPL32, RPL34, RPL35, RPL35A, RPL36, RPL36A, RPL36AL, RPL37A, RPL38, RPL4, RPL5, RPL6, RPL7, RPL7A, RPL8, RPLP0, RPLP2, RPN1, RPP30, RPS10, RPS11, RPS12, RPS13, RPS14, RPS15, RPS15A, RPS16, RPS17, RPS18, RPS19, RPS19BP1, RPS2, RPS20, RPS23, RPS24, RPS25, RPS26, RPS27, RPS28, RPS3, RPS3A, RPS4X, RPS5, RPS6, RPS7, RPS8, RPS9, RPSA, RPTOR, RRM2B, RRP1, RRP1B, RRS1, RSF1, RSL1D1, RTCB, RTRAF, RUVBL1, RUVBL2, S100A7, S100A8, S100A9, SACK1H, SAFB, SAFB2, SART1, SCAMP3, SCD, SDF4, SEC13, SEC16A, SEC23A, SEC24A, SEC24C, SEH1L, SERBP1, SERPINB12, SERPINB3, SET, SF1, SF3A1, SF3A2, SF3A3, SF3B1, SF3B2, SF3B3, SF3B4, SF3B6, SFPQ, SIRT5, SKP1, SLC35E1, SLC35H1, SLX9, SMARCA5, SMARCAL1, SMARCE1, SMC4, SMU1, SNAPC4, SNRNP200, SNRNP40, SNRNP70, SNRPA, SNRPA1, SNRPB, SNRPB2, SNRPC, SNRPD1, SNRPD2, SNRPD3, SNRPE, SNU13, SNW1, SON, SPINDOC, SPTAN1, SPTBN1, SPTLC1, SQSTM1, SRP14, SRPK1, SRRM1, SRRM2, SRRT, SRSF1, SRSF10, SRSF2, SRSF3, SRSF5, SRSF6, SRSF7, SRSF9, SSB, SSRP1, STAU1, STIP1, STK38, STMN1, STRAP, SUGP2, SUPT16H, SURF4, SYNCRIP, TADA2B, TAGLN2, TARBP2, TARDBP, TARS1, TBK1, TBL3, TCF25, TCOF1, TCP1, TECR, TELO2, TEX10, TGM3, THRAP3, TMEM33, TMPO, TNPO1, TOP1, TOP2A, TP53, TRA2A, TRA2B, TRAFD1, TRIM21, TRIM27, TRIM28, TRIP13, TRO, TSLIG3A, TSR1, TTC27, TTC28, TTC4, TTR, TUBA1A, TUBA1C, TUBA4A, TUBAL3, TUBB, TUBB2A, TUBB2B, TUBB4A, TUBB4B, TUBB6, TUBG1, TXLNA, TXN, TXNDC12, TXNL1, U2AF1, U2AF2, U2SURP, UBA1, UBA52, UBAC2, UBAP2L, UBE2O, UBE3C, UBR2, UBR4, UBR5, UBTF, UPF1, USP10, USP15, USP5, USP54, USP7, USP9X, UTP14A, UTP15, VARS1, VCP, VIM, VPS13D, VRK1, WDCP, WDR11, WDR18, WDR3, WDR33, WDR36, WDR75, WDR77, WRN, WTAP, XPO1, XPOT, XRCC5, XRCC6, XRN2, YBX1, YBX3, YLPM1, YTHDF2, YTHDF3, YWHAB, YWHAE, YWHAG, YWHAH, YWHAQ, YWHAZ, ZC3H14, ZC3H18, ZC3HAV1, ZCCHC3, ZFR, ZNF207, ZNF346, ZNG1C, ZW10
